Paper: PMC4001065
Gene lists read by software from the paper's tables and supplementary files (Rummagene). Names were converted to human gene symbols, whatever the organism studied; row order is not kept.

Column: fgene-05-00082.nxml--List
Caption: of the likelihood that a particular SNP may contribute to the epilepsy disorders (Table **6**)  Summary of structural disrupted case SNPsABCA6ABHD14AALOX12DDX52EPYCHELBIAH1NMUR1PALB2EXOGFAAH2MAOAPPP1R27PTPN14
Genes (12): PALB2, PTPN14, DDX52, IAH1, MAOA, NMUR1, EPYC, PPP1R27, FAAH2, ALOX12, HELB, ABHD14A

Column: fgene-05-00082.nxml--Gene
Genes (14): EXOG, HELB, ABCA6, PTPN14, IAH1, FAAH2, ALOX12, ABHD14A, MAOA, EPYC, DDX52, PPP1R27, NMUR1, PALB2
